Paper: PMC3689809
Source: Rummagene, which extracts columns of genes from supplementary tables. Genes are given as human symbols even where the study used another organism, and not in the table's order.

Column: supp_g3.113.006338_TableS3.xlsx-TableS3-Unnamed_4
Caption: Supporting Information
Genes (718): GOSR1 ITIH4 BBS1 SC5D BBOF1 PHGDH SAP30L DPY30 GYG1 ESS2 DYRK4 PIF1 MSI2 CFAP157 ACP5 SEPTIN7 RSPH4A NCAPG2 MAP2K1 PPM1L CALR MUC1 UBXN11 VPS45 CPVL CFAP20DC CDIPT MPV17L2 SPAG16 SLC5A7 MYO1B TTLL4 GEMIN2 WDSUB1 MAD2L1 TBCD CFAP61 KIF6 EIF4G3 AP2A2 VCP SPATA4 SHMT2 POLR1F SLC26A5 CEP164 ACAA2 PPIB RO60 GLOD4 DNAL4 SURF1 PLS3 ESYT3 SLC35B1 DNAI3 DCUN1D1 YTHDF2 ROPN1L CCDC63 PPP1CB ERCC8 CCDC180 PARP6 LMLN RSPH9 CNPY2 KLC1 CACNA1C RAB23 DRC9 DERL2 AHCY AAR2 RNF14 DLEC1 ADCK2 PSMD6 ABHD18 MAK TTN RSPH3 DYNLL2 GDA WDR5 TOGARAM1 UBE2D4 RIBC2 LOXHD1 IFT54 NXN COQ8A TRPV1 TSFM BBS9 AFMID KIF18B PPTC7 RUVBL1 APH1B MBOAT2 PEF1 SGMS1 RNF126 SPCS2 SEC61A2 PRPF39 TTLL5 NME7 SPTLC1 SLC11A2 DUS3L LRRC9 HYOU1 CYP4F8 INPP4A ABCC1 MRPS15 UBE2B SEC31A PPIL6 MINPP1 DHX29 PPP4C MYCBPAP SPAST LONP1 ENKD1 CFAP52 MRPL24 SLC44A3 SERP2 DNAH7 KIF3B FIS1 ATP2B3 TIMM17A EFHB ANKIB1 IPO5 ENTPD5 UBE2J1 KIF3A SPRING1 ARL8A IFT52 PNPLA1 MORN1 RSPH6A CFAP65 ZDHHC17 PDE1A EFHC1 SERAC1 CFAP206 RBM45 GRAMD1A SLC7A2 DNAH9 MTHFR MORN3 CDC50B RNF121 UBE2I DNAL1 KIF12 CALML3 INPP5J POLR3C SLC25A48 CLVS2 AURKC KATNAL2 SNAP91 UBA5 MYCBP NUDT5 CLPP CFAP210 ISYNA1 DRC8 BBS7 NLRP12 GUK1 ANKRD44 GLIPR2 CETN2 FMO2 CCT2 PFDN4 ASPSCR1 CLPTM1 TIMM22 RPS6KA5 DNM1 RDH12 CYP26C1 ARF1 PRMT1 GAK KIF21A PSMD10 PTPN23 CYB5A EHMT2 ERBIN EXOC2 DRC5 MRPL45 POR OGT ZDHHC11 PACRG DUSP23 GFPT2 MAPKBP1 WDR49 ABCG1 EXT2 RSPH14 MTR FPGS KDELR2 UFD1 SERPINI1 CNOT4 SKP1 BBS5 HSPA5 PIH1D1 RUVBL2 KIF27 P4HA2 DNAH1 CCT8 PKM SELENOW ANK1 NDUFAF6 ABCA9 HSPA4L VWA5A AK7 CACNA1H GFER GPX4 TULP3 CFAP161 BTBD9 POC1B RBMXL3 TIMM44 MAP3K11 SNAPC3 AURKA CCDC146 SEC61B PDCL2 PCLO SLC11A1 NPLOC4 CFAP58 HERC4 IFT38 DNAJB5 GBF1 DRC11 DNAI1 IFT27 CUX1 IFT80 DNAJC2 KIF19 DNAJB11 MSRA STAMBPL1 SLC25A5 DNAAF2 TUBB4B ZNF474 NAPB NLRP1 CPA6 ITPR2 ZMYND12 OXSR1 PRDX2 CFAP100 KLHDC3 HCCS PRPF38B SLC25A32 SLC17A5 PTRH1 SIL1 PDE1C DAW1 NME5 RAB13 LMBRD2 STK38L WWOX PTK2 ARL6 GPX7 SCN5A SACM1L CFAP263 CIMAP1A SEC14L1 SSNA1 CFAP69 MCTP1 NME9 POGLUT1 NUAK2 CAMK1D IFT43 ATAT1 OXR1 RSPH1 RPL36A-HNRNPH2 DYNC2I1 TIMCC RAB6A TMEM184A CAPN5 IFT25 IFT81 ALKAL2 DYNC2LI1 ODAD3 THOP1 MAP3K20 NUDT14 ECE2 IDI1 NSUN6 STIP1 MORN2 SLC17A6 CFAP70 CFAP300 YOD1 MINDY1 DRC2 MAP3K10 IFT88 ERGIC3 HEPH RCBTB1 HSP90AB1 TXNRD1 HSPD1 IFT46 TCTN1 LSS PAM16 NUDT6 KPNA3 PPP4R4 DNAH17 CYP4V2 SSR1 PRKG2 KCNH2 GALE SMAP2 HEATR6 NLRC3 EBP DNAJA3 DCLK1 SVEP1 KIF7 NOX5 RCHY1 PSEN2 L2HGDH CYP24A1 ARMC6 CCDC57 IFT172 PRX ZMYND10 PAK4 C1orf53 DNAJB9 CFAP299 ANK3 MYBL2 DNAI4 CCT7 COL24A1 APAF1 CEP104 FADS3 TNNC2 ACTA1 PPCS ITIH3 ADCK1 CCT4 LRTOMT PLPP4 ZFAND6 LRRC34 RTTN ENDOV SYS1 LRRC57 NDUFS4 DNAH8 ABHD3 RPL14 GCH1 LRRC72 SPATA17 MDN1 NEK1 USP2 TXNDC9 SCN2A DYNLT1 CETN1 RFFL POGLUT2 RELCH KLC2 EDF1 ENTPD7 SETD3 CNNM2 CNOT6L DNAI7 VAMP7 CFAP44 CFAP251 NEK7 CCDC42 RABAC1 USP14 ANKRD50 H3C14 CFAP184 MYCBP2 TM9SF4 ZCCHC24 CFAP54 AK2 AOC2 PPIF CGNL1 SMURF2 DRC10 PDIA6 ADK IFT57 DUSP4 HUWE1 GRPEL1 ATP8A2 CHMP4B TEX47 PLBD1 DYNLRB2 MRPS5 PDE12 PLAC8 ABCF3 ATAD3A IFT74 SNAPC4 ATP2A1 METTL13 DRC7 CALM1 DSCC1 DNAI2 TEKT5 CCT5 RSPH10B KIF4A IFT20 SPTLC2 MFHAS1 MNS1 ARFGAP2 ODAD1 BRSK1 MRPL46 CDKL5 MMAB BBS4 DNAJC7 RTN3 AKT2 HDAC6 CFAP47 DNALI1 RBPMS2 LPCAT1 DMPK RPAP3 NLE1 GPD1L DNAJB13 EHD2 MGLL LRRC1 RTCA IFT22 LBR CCDC39 TMBIM6 LARGE2 IFT70A TBCC SCN9A ANK2 TTLL9 WDR35 KIFAP3 ELMO2 PRKACG SPEF2 KMO COA6 ERP29 LITAF IQCH GOLT1B SEC61G COQ5 SPCS3 IFT56 PDIA2 ABCG2 DNAH2 TDP2 IFT122 PAFAH2 FBXW7 CFAP91 COPZ1 RLIM ARF3 VCPKMT SLC71A2 PAFAH1B1 DYDC2 USP42 SIRT2 ADPRS TTC29 PPM1B GPATCH8 TMEM230 PCSK6 KIF3C SEC24C PTPDC1 CALM2 CYP51A1 KIF9 RCBTB2 MAP3K19 BCS1L FAM184A IQUB BACE2 ANKRD17 SPAG1 KCNA1 TBCB DNAJB12 WDR19 ATP2C1 ERO1A NPR2 DDX49 HCN4 TONSL PRKACB ATP6V1C2 PDE9A CIT DRC4 PIDD1 SLC25A40 DRC3 MOK TRPC7 CFAP45 KPNA7 CFAP46 KCNB2 CFAP53 CYP26A1 HTRA1 DNAH6 VPS4B PPM1F TANGO2 CFAP119 KIFC3 SRC LDAH UBFD1 KCNJ18 TEX9 TUB ANKRD55 AK5 CCT6A RAB11A DNAH10 OSBPL1A ABCB6 ZFAND2B CDC25B MAOA CFAP20 DNAAF4 MACROD2 YJU2 CFAP57 DNAAF6 ALDH1B1 FAABTP TCP1 ABCA5 TTC27 RETSAT OTUD5 CCT3 IFT140 CYB5B CYB5D1 TTLL3 HSPE1 UBA52 ALDH18A1 TM9SF1 STUB1 LRRC74A WBP11 ACSF3 CFAP221 SLC61A1 MACF1 SAXO2 DYNC2H1 CYP3A4 P4HB NPHP3 AGBL3 TRPC5 SLC8A1 MACROD1 DYNC2I2 CALML5 TTLL6 SGSM1 ACTG1 LRGUK POSTN TTC8 HAGH TAF5 ATP7A CWC27 ANKS1A MTIF2 TTC21B NME8 DBH SNAP25 TRPC3 SPART MAN1B1 RABEPK FAM221A YKT6 MAP3K7 DYNLT2B DNAAF5 CHIT1 CCDC40 NEK4 ABHD11 DNAAF1 EML3 TUBA1C CFAP298 CPNE5 ARL13B WDR38 KYAT1 CLPB SPAG6 NFXL1 HYDIN DNAJC27 GOSR2 MARK4 HSPA9 ENKUR RPL23 PPP2R3B CAPN15 ABCA3 CFAP43 TOP3B PSMD9 DNAAF11 DAGLB CDKL1
